Paper: PMC3444501
Source: Rummagene, which extracts columns of genes from supplementary tables. Genes are given as human symbols even where the study used another organism, and not in the table's order.

Column: pone.0044938.s006.pdf-0-Gene_ID
Caption: interaction. The analysis identified 39 distinct proteins (54 PDB) as putative targets for AGS-IV (**Table S2**)  Putative therapeutic targets of AGS-IV identified from INVDOCK search of candidate protein 3D structure data set. PDB ID is the identification number for a protein in the PDB. Target Class: AC: target for approved CVD drugs; A: target for approved drugs of other classes; E: target for experimental drugs; U: protein not applied as target. The properties of proteins with no references were obtained from the Uniprot database. Proteins that have been reported in the literature as associated with CVD therapy are indicated in bold.(PDF)  Click here for additional data file
Genes (8): EGF F2 SERPINC1 ACE CYP3A4 NOS3 EGFR CALM1

Column: pone.0044938.s006.pdf-1-Unnamed_1
Genes (7): HLA-DRB1 GAPDH ADH5 INSR AKR1C4 KIT FGFR1

Column: pone.0044938.s006.pdf-2-LCK
Genes (5): OAT RXRB BST1 NQO1 MME

Column: pone.0044938.s006.pdf-3-DAPK1
Genes (7): MAPK8 DAPK2 GCK MAPK12 MAPK14 ARF1 PIK3CG

Column: pone.0044938.s006.pdf-4-Unnamed_1
Genes (6): IRAK4 MSN HLA-A HLA-DRA NCF1 MMP1
